Paper: PMC10585153
Source: Rummagene, which extracts columns of genes from supplementary tables. Genes are given as human symbols even where the study used another organism, and not in the table's order.

Column: fendo-14-1274791.nxml--Unnamed_3
Caption: TG: 36, T2D: 13, CAD: 5, GFAT: 4, VAT: 1, and ASAT: 1 ( **Table 2**)  BFPAdj GWAS loci having paradoxical effect on HDL and TGTGGenePRKAG3NYAP2PPARGTSC22D2PDGFCVEGFAKLF14DMRT2DNAH10ZNF664BCL2PEPDAPOC1MAFFOPTCCOBLL1TNKSKCNU1FFAR4PDE3BPDE3ACLIP1HIP1RKMT5ACCDC92APOE
Genes (27): DMRT2 HIP1R PDGFC PDE3B TSC22D2 OPTC APOC1 VEGFA COBLL1 KMT5A NYAP2 FFAR4 DNAH10 CLIP1 BCL2 PEPD PPARG PRKAG3 KCNU1 KLF14 PDE3A CCDC92 ZNF664 TNKS TG MAFF APOE
